Paper: PMC9761964
Source: Rummagene, which extracts columns of genes from supplementary tables. Genes are given as human symbols even where the study used another organism, and not in the table's order.

Column: 12943_2022_1694_MOESM10_ESM.docx-0-Significant_circRNAs_after_filtration_in_two_public_datasets_GSE137836_and_GSE100186_5
Caption: Since more circRNAs appeared to be down-regulated in our dataset (643 down-regulated circRNAs vs. 46**8**)  Additional file 10 Table S5 Significant circRNAs after filtration in two public datasets (GSE137836 and GSE100186)
Genes (11): PTPRG, SDF4, NTNG1, CDC14A, FOCAD, ZNF362, RAD18, LPAR3, DENND1A, EIF4G3, VDAC3

Column: 12943_2022_1694_MOESM9_ESM.docx-0-Significant_circRNAs_after_filtration_in_our_own_dataset_5
Caption: normal adjacent normal tissues from 102 ccRCC patients who had undergone surgery from December 200**7**  Additional file 9 Table S4 Significant circRNAs after filtration in our own dataset
Genes (68): MED12L, ASS1, ZFPM2, TRPS1, MAP3K13, PSD3, CLASP2, GOLGA4, TASOR, AMY2B, ASH2L, RUSC2, MTOR, SLC20A2, PHF20L1, PAPPA, CDC14A, HMBOX1, TXNRD3, KHDRBS3, SETD2, PLCL2, PTBP3, UBAP1, OXNAD1, BNC2, UNC13B, SUCLG2, SATB1, VPS13D, MSRA, GLIS3, BBX, OXR1, MAPKAP1, NTNG1, ADAMTS13, ZDHHC3, PPP3CC, EXTL3, MAGI1, PPARG, RNF13, KLHL24, INTS10, PTGR1, DENND1A, SMARCC1, TRIM33, MTUS1, RBM5, ANO10, TUSC3, XPC, GRHL2, STT3B, FOCAD, MAN1A2, EEFSEC, FOXP1, UBAP2, PTPRG, ATP6V1A, TMEM245, DEPTOR, ROBO2, OSBPL10, NECTIN3
